Paper: PMC10559930
Gene lists read by software from the paper's tables and supplementary files (Rummagene). Names were converted to human gene symbols, whatever the organism studied; row order is not kept.

Column: main.nxml--Protein
Caption: the interacting protein of ZNF703 (Fig. S2). A list of ZNF703-interacting proteins is provided (**Table 3**)  The interaction proteins of ZNF703DCAF7TRIM28FIGNTEP1PPAPDC1BPROSCERLN2CCND1CTNND1ZNF142
Genes (9): CCND1 CTNND1 DCAF7 FIGN PLPBP PLPP5 TEP1 TRIM28 ZNF142
